Source: Rummagene, which extracts columns of genes from supplementary tables. Genes are given as human symbols even where the study used another organism, and not in the table's order.

Genes (717): PBK TRIM33 GTF3C4 SUV39H2 ZBTB33 UBE2T REST LEO1 SP1 SUDS3 PARP2 SRCAP ZZZ3 ARID2 HDAC1 CDK9 ELP5 CDY2A KAT6A POLE3 HUWE1 CBX2 ASXL1 CHD3 YY1 AIRE BRWD1 WDR82 HDAC9 TAF6L MTF2 PRKCA NCOA1 SETD2 SRSF1 NUCLEOLIN PRMT5 RCOR3 KDM5C HLTF UBR5 NAP1L1 PRKAG3 PSIP1 ZNF217 TAF2 AURKB ZMYM2 MEAF6 CHD2 L3MBTL4 TAF8 PRMT6 MBTD1 ATAD2B PHF8 KMT2A TADA1 CDY1B AURKC KEAP1 LAS1L MYBBP1A JADE2 CUL1 USP16 AICDA SETD5 TAF3 GADD45B SMARCA5 ELP3 PARP1 TNP2 NPM2 KMT2E PHF1 UBR7 APOBEC1 KDM1A GTF2I KDM3A PRKAA2 TFDP1 FOXP2 SAP30 BACC1 MAPKAPK3 SUPT3H NSL1 ING5 GATAD2A MBD2 RPS6KA3 HDAC8 KDM2A KAT6B NAT10 BRWD3 HMGN1 PADI1 BANP KMT5A NFYC CUL5 SMARCC2 APOBEC3A SMARCA4 KDM3B SHPRH DDB2 KAT5 NEK6 SSRP1 ASH1L PRDM12 LRWD1 MSL2 NIPBL BRMS1L BMI1 CUL3 EXOSC5 MEN1 NFYB USP49 TFPT DPY30 PRDM4 KANSL2 WDR77 TADA2A KDM4A CBX6 RAG2 TRIM24 MSL1 PKM OGT ZMYND11 EXOSC6 CTBP1 CREBBP ING1 HR BRCA2 ABRAXAS1 PPARGC1A KDM4D BRD9 EXOSC2 PRDM9 TAF4 HSPA1A ELP1 SMARCD2 USP22 TDRD7 KDM4B MORF4L2 UIMC1 EPC1 PELP1 EYA1 YWHAE KANSL1 PADI3 IKZF3 SMARCC1 TP53BP1 MORF4L1 PAGR1 CHEK1 SS18L2 UBE2H DNAJC1 KDM2B RCOR1 SMARCE1 A1CF APOBEC3D SAP18 RBBP5 AURKA SETD6 VRK1 RNF8 HDAC10 TDRKH DDX21 E2F6 TET2 ELP4 KDM5D PRDM1 TRIM28 CHTOP DEK BARD1 CHAF1A MLLT6 DPF1 EID2B HDAC5 NCOR1 CHD9 TDRD3 CUL4B PRMT9 ZCWPW1 DNAJC2 APOBEC3B BRPF3 YWHAZ HDAC6 PPM1G PADI2 TADA3 PHF13 CENPC PPP4C GADD45G PCGF2 SET CHD4 PHF20L1 KAT2B CUL4A HMG20A GFI1B SYNCRIP MGA SENP3 USP11 TAF7 NSD3 MYSM1 PKN1 DDB1 CTCFL ALKBH1 DNMT3B ACTR6 USP44 UHRF1 ATR HP1BP3 MTA3 ATXN7L3 SGF29 HJURP TAF5 RCC1 FOXP3 BMAL1 BAHD1 NSD1 DNTTIP2 DDX50 PRDM16 EP400 EXOSC8 SETD3 HSPA1B GADD45A ATAD2 KDM5A SMYD3 CHD5 MSH6 ARID4B PRMT1 PHF20 DTX3L ZNHIT1 TLE2 UBE2D1 SS18L1 FOXP4 RAD51 MAZ UBE2D3 ZRANB3 ARID1A BABAM1 KDM4C TBL1XR1 PCGF3 MYO1C CTCF SMARCD1 INO80C TLE1 CECR2 NCOA6 RNF40 ANP32A USP3 YWHAB HDAC4 ASF1B SIN3B CDY2B BCOR CDK17 PRDM13 ACTL6B RAD54B HASPIN RYBP TSSK6 ZMYND8 BAZ1B ZNF516 DMAP1 EXOSC9 SETD1B TONSL CDK1 ANP32E TRIM16 ATM TEX10 ELP6 FOXO1 PHF10 NCOA2 PHC3 SETDB2 SMARCA1 PRPF31 ZGPAT YAF2 NAP1L2 RPS6KA4 L3MBTL2 RAG1 PAXIP1 PCGF5 PRKCB CHD1 BRD4 UCHL5 SFPQ CDC6 SMYD1 ATF2 CBX4 SMARCAD1 KMT2D RAD54L BAZ1A UBE2B RNF168 RNF2 PARG ASXL3 PCNA HAT1 SRSF3 BRDT SAFB SUPT6H CBX8 SENP1 APOBEC2 NCOA3 JADE1 CDY1 SUV39H1 PADI4 USP7 APBB1 HDAC3 KMT2B HIRA DZIP3 PHF12 ATRX CDK7 TOP2A SMARCAL1 JMJD6 PRDM8 APEX1 SCMH1 HINFP HIRIP3 ANP32B TRRAP ACTR5 ERBB4 DPPA3 MCRS1 SIRT7 EXOSC4 TYW5 PPP4R2 PRDM2 RPS6KA5 PRKDC NCOR2 CIT CDK5 EZH2 MBD4 ZNF687 CHD6 BRD7 APOBEC3C PHF21A HIF1AN SIN3A RUVBL2 EXOSC1 CLNS1A SP100 BRPF1 CDYL TNP1 SF3B3 MLLT10 RBX1 EPC2 ACTR3B RARA CBX1 MBD6 PHF19 PHC2 JAK2 CBX7 TAF9B PRKAB1 ZNF532 DAXX ZFP57 UBN1 PRDM6 USP36 EMSY TAF1L CHRAC1 ZMYM3 ING4 INO80 EYA2 DND1 SF3B1 SETDB1 SMYD4 DNMT3A PRDM7 BRD1 ELP2 RLIM TAF10 NBN HMG20B RB1 EID1 GLYR1 TP53 TLE4 CHD8 ZHX1 GATAD1 SMARCD3 ZNF541 BPTF HDAC2 NSD2 CXXC1 SUZ12 ZNF711 ING3 MAP3K7 HDAC11 CUL2 HDGF GFI1 HMGN2 SUPT16H FOXA1 CDYL2 SMYD2 TDG BRCC3 DPF2 PRKAG1 SETD7 PPP4R3B NEK9 KDM6B BRMS1 ZBTB7C SAP30L MSL3 CDK2 CBX5 CTR9 HMGB1 TAF12 ACTR8 HDGFL2 LBR KDM8 NAA60 SAP130 RING1 PRKAA1 PAK2 UBE2N SMARCB1 SFMBT2 SATB1 CSNK2A1 HCFC2 PRMT8 USP12 RNF20 PHC1 ARRB1 SP140 MASTL UBE2E1 UBE2A SATB2 KANSL3 EXOSC3 KDM6A APOBEC3F TAF5L EXOSC7 CDK3 POGZ KAT2A INO80E TLK2 PRR14 SNAI2 CBX3 HMGN5 L3MBTL3 SETMAR MBD3 MLLT1 KAT7 KMT5B BAZ2B DAPK3 UHRF2 HCFC1 PPP4R3A DOT1L FOXP1 UBR2 NPAS2 UTY SPOP PCGF6 PRKAG2 USP21 ATN1 KDM1B L3MBTL1 SIRT1 PRMT7 APOBEC3G NFRKB VDR TAF6 KDM4E NASP WSB2 PRKAB2 RIOX2 ATF7IP SMARCA2 BABAM2 TOP2B RAD54L2 MST1 ING2 TADA2B BCORL1 MDC1 INO80D HELLS ZNF592 PAF1 OGA PCGF1 ERCC6 STK4 RUVBL1 SIRT2 RBBP7 IKZF1 SCML4 EID2 RBBP4 CRB2 YEATS2 JARID2 ARID1B SKP1 BRCA1 DPF3 MTA1 SETD1A MOV10 ENY2 EED GATAD2B DNMT1 FBRS BRD8 SIRT6 CHD1L NOC2L EYA3 AEBP2 PPP2CA TAF9 ACTL6A GSE1 SFMBT1 RIOX1 YEATS4 PARP3 SUPT7L MAX ATXN7 EYA4 HDAC7 KAT8 DNMT3L USP46 KDM7A CHAF1B TLK1 USP15 JADE3 VPS72 ABRAXAS2 EHMT2 BRD2 ASH2L PBRM1 NAP1L4 NPM1 RAI1 PHF14 PRDM14 ASF1A WAC EZH1 APOBEC3H EHMT1 CTBP2 ZBTB16 KDM5B PRKCD MECP2 PDP1 ARID4A KMT5C MBD1 WDR5 KMT2C PHIP PRDM11 CHD7 RRP8 SCML2 USP17L2 FBRSL1 PHF2 TET3 TAF1 DR1 SLF1 MBD5 ASXL2 HMGN4 SPEN JMJD1C FBL CARM1 CHUK MTA2 PIWIL4 HMGN3 RSF1 CLOCK PRMT2 PRDM5 HLCS TET1 BAZ2A MPHOSPH8 INO80B RMI1 BUB1 TTK ADNP CDC73 BRD3 TRIM27 BAP1 JDP2 MRGBP MBIP SAP25 ACTB EP300
Column: Table1.xlsx-EFRGs_genelist-Epigenetic_factor_related_genes

Paper: PMC12310709
